Paper: PMC8079166
Source: Rummagene, which extracts columns of genes from supplementary tables. Genes are given as human symbols even where the study used another organism, and not in the table's order.

Column: BCJ-478-1525.nxml--Clones
Caption: substantially different affinities when Hck and FynR96I SH3-mediated interactions were compared with FynR96-mediated interactions (**Table 3**)  Clones displaying differential interactions with the SH3 domains of Hck, FynR96, and FynR96ICTAGE5Ena/VASP-likeFAM59ARTN3SMN1Abl-interactor 1ALIX/PDCD6IPGFAPSRRT/ARS2HNRPK
Genes (6): MIA2, GFAP, SMN1, HNRNPK, RTN3, GAREM1
